Paper: PMC12603130
Gene lists read by software from the paper's tables and supplementary files (Rummagene). Names were converted to human gene symbols, whatever the organism studied; row order is not kept.

Column: 41416_2025_Article_3139.nxml-Table_1-Cancer_gene
Genes (36): NFE2L2, NF1, ARHGAP35, STK11, CUL3, ARID2, ARID1A, VAV1, FAT1, KDM6A, APC, RAF1, CDKN2A, NOTCH1, U2AF1, SOS1, SMARCA4, FBXW7, LATS1, RASA1, KARS1, PTEN, RB1, MGA, DOT1L, ARHGEF12, SMAD4, RIT1, FANCM, SETD2, HRAS, NSD1, KEAP1, RBM10, CREBBP, TP53

Column: 41416_2025_Article_3139.nxml-Table_3-Cancer_gene
Genes (42): ARID2, FOXP1, MYCL, B2M, NFE2L2, MYC, SOX2, FOXA1, FAT1, EGFR, KDM6A, KDM5A, AKT1, MCL1, IGF1R, MAPK1, MET, CDK4, CCND3, KAT6A, CREBBP, BCL2L1, PTEN, SMAD4, MDM2, ROBO1, ZNF217, CCND1, FGFR1, PTP4A1, MECOM, KRAS, REL, NKX2-1, SMARCA4, CCNE1, CDK6, TERT, RB1, NF1, YES1, CDKN2A
